Paper: PMC3652817
Gene lists read by software from the paper's tables and supplementary files (Rummagene). Names were converted to human gene symbols, whatever the organism studied; row order is not kept.

Column: pone.0064191.s002.docx-0-Corresponding_gene
Caption: **Table S1**  All SNP data. (DOCX)  Click here for additional data file
Genes (27): CELSR2, APOE, LIPG, NCAN, LCAT, CETP, LPL, CILP2, GALNT2, APOA1, ANGPTL3, PLTP, TOMM40, MLXIPL, DOCK7, HMGCR, GCKR, FADS2, APOB, TRIB1, LIPC, HCAR2, APOA5, ABCA1, TTC39B, PCSK9, LDLR
